Source: Rummagene, which extracts columns of genes from supplementary tables. Genes are given as human symbols even where the study used another organism, and not in the table's order.

Genes (16): ASXL3 BRINP2 C2orf80 CYB5A DOCK10 FAT2 GORAB KRT27 MTCH2 OGDH PCDHA8 RNF10 SCN9A UBE4A UTS2 ZNF225
Column: nihms532114.nxml--Gene
Caption: age and sex (covariates specific for individual traits are reported in the footnote of **Table 1**)  SNPs with the lowest p values for association with a pre-diabetic traitCYB5AGORABRNF10SCN9APCDHA8MTCH2ASXL3C2orf80UTS2UBE4AZNF225FAT2DOCK10OGDHFAM5BKRT27

Paper: PMC3968243
